Paper: PMC5471263 (part 1 of 2)
Source: Rummagene, which extracts columns of genes from supplementary tables. Genes are given as human symbols even where the study used another organism, and not in the table's order.

Column: 41598_2017_3707_MOESM7_ESM.xls-Total_Targets-Target_gene
Caption: such as “synapse organization,” “neuron migration” and “axon guidance” (Fig. 5F and Supplementary Table **S6**)  Table S6
Genes (1785): AAK1, AAMDC, AARS1, ABAT, ABCA12, ABCA9, ABCC4, ABCG1, ABCG4, ABCG8, ABHD12, ABHD13, ABL2, ABLIM1, ABTB2, ACP3, ACSL3, ACTN2, ACTR1A, ACTR8, ACVR1B, ACVR1C, ACVR2B, ADAM9, ADAMTS1, ADAMTS9, ADAP2, ADAT2, ADCY2, ADCYAP1, ADGRB3, ADGRF3, ADGRL1, ADGRL2, ADNP2, ADORA2B, ADPRHL1, ADRA2A, ADRB1, ADRB2, AFDN, AFF4, AGA, AGAP1, AGAP2, AGAP3, AGGF1, AGL, AGXT2, AHCYL1, AHNAK2, AIF1L, AJUBA, AKAP11, AKAP5, AKAP6, AKIP1, AKIRIN1, ALDH5A1, ALG13, ALPK3, ALX1, AMER1, AMMECR1, AMMECR1L, ANKRD13C, ANKRD28, ANKRD52, ANKRD7, ANKS1B, ANKZF1, ANOS1, ANTXR1, ANTXR2, AOPEP, AP1S3, AP3M1, APC, APCDD1, APLP1, APP, AQP6, AR, ARB2A, ARCN1, ARF1, ARFGEF1, ARFGEF2, ARFIP2, ARHGAP18, ARHGAP24, ARHGAP26, ARHGAP29, ARHGAP31, ARHGAP44, ARHGDIB, ARHGEF17, ARHGEF18, ARHGEF25, ARHGEF3, ARHGEF9, ARID1A, ARID1B, ARID2, ARID3B, ARIH1, ARIH2, ARK2C, ARL14, ARL3, ARL4C, ARL6IP1, ARL6IP5, ARL8B, ARMC1, ARMCX3, ARNT, ARPP19, ARRDC3, ASAP2, ASCC3, ASCL1, ASF1A, ASH1L, ASPRV1, ATG12, ATG4A, ATG5, ATP10A, ATP11A, ATP11B, ATP1A2, ATP2B1, ATP2B2, ATP2B4, ATP5PF, ATP6V0A2, ATP6V1A, ATP6V1C1, ATP7B, ATP8A1, ATP9A, ATP9B, ATRX, ATXN1, ATXN2, ATXN7L1, B3GALT2, BACH1, BACH2, BAHCC1, BAIAP2, BAZ2A, BBS12, BCAP29, BCL11B, BCL2L11, BCL2L15, BCL2L2, BCL6, BCL7A, BCL7B, BCLAF1, BCLAF3, BDNF, BEND4, BET1, BEX3, BEX5, BHLHE22, BHLHE40, BHLHE41, BICDL1, BIRC7, BIVM, BLOC1S5, BLTP3A, BMPER, BMPR2, BNC2, BOD1L1, BPNT1, BPNT2, BRINP2, BRK1, BSN, BTAF1, BTF3L4, BTG3, BTRC, BZW1, C12orf60, C19orf47, C1orf115, C1orf216, C1orf94, C2CD3, C6orf89, C9orf40, CA13, CAB39L, CACNA1C, CACNA2D2, CADPS, CALCRL, CALM1, CALM2, CALML4, CALN1, CAMK2G, CAMK2N1, CAMKK2, CAMSAP1, CANT1, CAP1, CAPN12, CAPN5, CAPRIN1, CAPZB, CARTPT, CASP3, CASQ2, CBL, CBLN2, CBX2, CBX4, CCAR1, CCDC117, CCDC174, CCDC178, CCDC186, CCDC6, CCDC63, CCDC88B, CCL11, CCL21, CCM2, CCM2L, CCNC, CCND2, CCNL2, CCNT2, CCP110, CCPG1, CD109, CD300LF, CD300LG, CD44, CD59, CD6, CD74, CDC14A, CDC14B, CDC23, CDC40, CDC42BPB, CDC42EP3, CDC50B, CDH17, CDH22, CDIN1, CDK14, CDK17, CDK6, CDKN1A, CDX1, CDYL, CEBPD, CELF2, CELF3, CELF4, CELF5, CELF6, CELSR2, CENPP, CENPQ, CEP135, CEP63, CEP68, CEP85, CFAP91, CGGBP1, CHD5, CHD6, CHD7, CHD9, CHIC1, CHL1, CHM, CHMP1A, CHRNE, CHTF8, CHUK, CKAP5, CLASP1, CLCF1, CLCN5, CLCN6, CLDN14, CLDN18, CLEC3A, CLGN, CLOCK, CLPTM1, CLSTN1, CLSTN2, CLTA, CLXN, CNBP, CNNM1, CNNM2, CNOT1, CNOT2, CNOT6L, CNOT8, CNTN4, CNTN5, CNTNAP2, COG3, COL11A1, COL18A1, COL1A1, COL1A2, COL26A1, COL4A3, COL5A3, COL7A1, COP1, CORO1B, CORO1C, CORO2B, COX7A2L, COX8A, CPAP, CPEB2, CPEB3, CPN2, CPNE2, CPSF2, CRACD, CREB5, CREBBP, CREBL2, CREBRF, CREBZF, CRHR1, CRISPLD2, CRMP1, CSDE1, CSF1, CSGALNACT2, CSMD2, CSNK1A1, CSNK1A1L, CSRNP1, CSRNP2, CSRNP3, CST9, CSTF2T, CTBP2, CTDP1, CTDSP2, CTNNBIP1, CTNND1, CTNND2, CTRL, CTTNBP2NL, CX3CR1, CXCL12, CXCL3, CYB5B, CYB5R4, CYFIP2, CYGB, CYP26B1, CYTH1, CYTH4, DAAM2, DAB2IP, DACH1, DACT3, DAZ1, DAZ2, DAZ3, DAZ4, DAZAP2, DAZL, DBN1, DBR1, DCAF12, DCAF12L1, DCAF8, DCLRE1B, DCP2, DCUN1D2, DCUN1D3, DCX, DDI1, DDN, DDO, DDX23, DDX39A, DDX3X, DDX3Y, DEAF1, DEF8, DEK, DENND11, DENND4B, DGKA, DGKI, DHDDS, DIAPH2, DIP2B, DIP2C, DIPK1A, DLC1, DLG2, DLGAP2, DLGAP4, DLX1, DLX2, DMD, DNAJA1, DNAJA2, DNAJB1, DNAJB12, DNAJB9, DNAJC27, DNM1, DNM1L, DNM3, DPEP3, DPY19L1, DPY19L4, DROSHA, DRP2, DSE, DSEL, DTX3L, DYRK1A, DYRK2, DZIP3, E2F2, E2F3, E2F7, E2F8, EAF1, EBF3, EDARADD, EDEM3, EDNRA, EEF1A1, EEF1AKMT3, EEF2K, EEIG1, EFCAB14, EFHD2, EFNA3, EFNB1, EGLN2, EHD3, EHF, EIF2AK3, EIF2S1, EIF4B, EIF5A, EIF5A2, ELAVL1, ELFN2, ELK1, ELL2, ELMOD3, ELOVL6, EMC8, EN2, ENAH, ENC1, ENPEP, ENSA, ENTPD3, ENTREP1, EPB41L1, EPB41L4B, EPB41L5, EPC2, EPHA2, EPHA7, EPHA8, EPHB1, ERBB4, ERLIN2, ERMP1, ERO1A, ERP29, ERP44, ESRP2, ETHE1, ETV1, ETV6, EVI5, EXOC5, EXTL3, EZR, F11R, FABP2, FAF2, FAM107A, FAM110B, FAM120A, FAM133B, FAM168B, FAM171B, FAM177A1, FAM181A, FAM219B, FAM229B, FAM32A, FAM43A, FAM53C, FAM8A1, FAM91A1, FAR1, FAXC, FAXDC2, FBXL17, FBXL2, FBXL3, FBXO11, FBXO21, FBXO24, FBXO27, FBXO33, FBXO41, FBXO45, FBXO9, FBXW11, FCHSD2, FCRL4, FERRY3, FGF11, FGF23, FGF5, FGF7, FGFR1, FHOD3, FIGN, FIGNL1, FKBP5, FLRT3, FLYWCH2, FMN2, FMNL3, FMR1, FNBP1, FNBP1L, FNDC3A, FNDC3B, FNIP1, FOXJ1, FOXJ2, FOXJ3, FOXK1, FOXK2, FOXN2, FOXN3, FOXO1, FOXP1, FOXP4, FRAT1, FRMD4A, FRMD8, FRMPD2, FSTL4, FSTL5, FXR2, FYTTD1, FZD1, FZD4, FZD8, GABARAPL1, GABBR2, GABRA4, GABRG1, GAGE1, GALNT13, GALNT17, GALNT4, GARRE1, GAS1, GATA2, GATAD2A, GATAD2B, GBP7, GCLM, GDF6, GDF9, GFOD1, GFRA2, GHITM, GHR, GID4, GIP, GIPC1, GIT1, GJA1, GLCE, GLIS2, GLUD1, GLUD2, GMCL1, GMFB, GNA13, GNG11, GNG12, GNG3, GNLY, GNPNAT1, GOLGA4, GOLM2, GOLT1B, GOSR1, GOT1, GPATCH3, GPD1L, GPD2, GPR62, GPR68, GPR85, GPRC5B, GRB10, GRB2, GREM2, GRIA2, GRIA3, GRIA4, GRID1, GRN, GRSF1, GSE1, GSTZ1, GTF2F2, GTPBP1, GTPBP2, GUCY1B1, HACD1, HACD3, HAGH, HAND1, HAS2, HDAC2, HDAC4, HDAC5, HDAC9, HDGF, HDGFL3, HELZ, HELZ2, HES7, HIF1AN, HIGD1A, HLF, HMGB3, HMGCS1, HNRNPA2B1, HNRNPA3, HNRNPD, HNRNPU, HNRNPUL2, HOXA10, HOXA2, HOXA3, HOXA4, HOXB3, HOXB8, HS3ST1, HS6ST2, HSCB, HSPA12A, HSPA4, HSPB8, HSPBP1, HTN1, HTR2A, HTR4, HTR5A, HTR7, HTRA3, HUNK, ICA1L, ID2, IFT80, IGF1R, IGF2BP1, IGFBP3, IGFBP5, IKBIP, IL18R1, IL20, IL2RG, ILK, IMPDH2, INAVA, INO80C, INSM2, INSR, IP6K1, IQSEC2, IRAK4, IRF2BP2, IRS2, IRX4, IRX5, ISOC2, ITGB3, ITGB8, ITSN2, JADE2, JADE3, JAG2, JAM2, JMY, JPH2, JTB, KANK4, KANSL3, KAT7, KATNBL1, KCMF1, KCNA1, KCNA3, KCNA7, KCNAB1, KCNAB2, KCNC1, KCNC2, KCNIP3, KCNJ2, KCNK2, KCNMA1, KCTD15, KCTD18, KDM1A, KDM6A, KDM6B, KHDRBS1, KIAA0408, KIAA1191, KIAA1549, KIAA1549L, KIF11, KIF3B, KIT, KITLG, KLF11, KLF12, KLF15, KLF3, KLHDC1, KLHDC3, KLHL31, KLHL8, KLHL9, KLRG1, KPNA1, KPNA4, KPNA6, KRABD4, KRAS, KREMEN1, KRT13, KRT83, KSR2, KXD1, LARP4, LAT, LBH, LBR, LCORL, LECT2, LENG9, LHFPL4, LIN28B, LIN7C, LIX1, LMAN1, LMO7, LMTK3, LMX1A, LNPK, LONP2, LONRF2, LPCAT3, LRATD1, LRATD2, LRCH2, LRFN1, LRFN2, LRP2BP, LRP6, LRRC20, LRRC41, LRRC71, LRRC75A, LRRN4CL, LRRTM3, LRRTM4, LSM12, LSM14A, LUZP1, LYPLA2, LYSMD3, LYZL4, LZTR1, MAB21L1, MAB21L2, MAF, MAF1, MAGI2, MAL, MAMDC4, MAN1C1, MANEA, MAOA, MAP1LC3A, MAP2K4, MAP2K7, MAP3K1, MAP3K14, MAP3K9, MAP9, MAPK1, MAPK1IP1L, MAPK4, MAPKAPK3, MAPRE3, MARCHF4, MARCHF6, MARCHF7, MARCHF9, MARCKS, MARF1, MARS2, MATN3, MBD6, MBNL1, MBNL2, MBTD1, MCC, MCL1, MCMBP, MEA1, MECP2, MED1, MED13, MED14, MED22, MED28, MEF2D, MEGF10, MEIS2, MESP2, METAP1, METTL16, METTL8, MEX3A, MEX3B, MEX3C, MFAP3, MFAP5, MFF, MFSD11, MGAT2, MIA3, MIB1, MICAL3, MICOS10, MICOS13, MID1, MIDEAS, MIEF1, MIEF2, MIGA1, MINDY2, MINPP1, MIS18A, MIX23, MKX, MLEC, MLLT1, MMAB, MMACHC, MMP16, MMP19, MMP24, MMRN2, MMS19, MN1, MNMIP1, MOB1B, MOBP, MOCS2, MORC3, MORN3, MPL, MPP3, MRC1, MREG, MRO, MRPS9, MRTFA, MRTFB, MRTO4, MSC, MSL1, MSRB3, MTCH2, MTCP1, MTF1, MTFMT, MTHFD1, MTMR12, MTMR3, MTMR9, MTPN, MTTP, MTX1, MUC7, MVB12B, MYADM, MYCN, MYH10, MYH7, MYO5B, MYO6, MYRF, MYRIP, N4BP3, NAA50, NAAA, NAALADL2, NACC1, NALF1, NAMPT, NANP, NAP1L1, NASP, NAV2, NAV3, NCAM1, NCBP3, NCOA3, NCOR2, NDUFB6, NECAB1, NECAP1, NEGR1, NEMP1, NEXMIF, NFASC, NFIB, NFIX, NHS, NIN, NKX2-1, NKX2-8, NLGN2, NLGN3, NMT1, NMT2, NNAT, NOD2, NONO, NOTCH2, NOVA1, NPAS2, NPTX1, NR3C1, NR4A2, NRAS, NRCAM, NRN1, NSFL1C, NSG1, NT5C2, NT5DC3, NTNG1, NUDT21, NUDT4, NUFIP2, NUP153, NUP58, NYAP1, NYAP2, OAZ1, ONECUT2, OPCML, OPHN1, OPN3, OPN5, OR51E2, ORAI1, ORC5, ORMDL1, OSBPL3, OSBPL8, OSGIN2, OTP, OTUD4, OTUD6B, OTUD7B, OXSR1, P3H2, PACS1, PAFAH1B1, PAFAH2, PAG1, PAIP2, PAIP2B, PALD1, PALM2AKAP2, PALMD, PAPPA, PAQR5, PARD6B, PARD6G, PARPBP, PATJ, PATL1, PAX3, PAX6, PAX9, PAXBP1, PBX1, PCDH9, PCDHGA1, PCDHGA10, PCDHGA11, PCDHGA12, PCDHGA2, PCDHGA3, PCDHGA4, PCDHGA5, PCDHGA6, PCDHGA7, PCDHGA8, PCDHGA9, PCDHGB1, PCDHGB2, PCDHGB3, PCDHGB4, PCDHGB5, PCDHGB6, PCDHGB7, PCDHGC3, PCDHGC4, PCDHGC5, PCGF3, PCM1, PCNA, PCNX1, PCSK1, PCSK2, PCYT1B, PDCD6IP, PDE2A, PDE4DIP, PDE5A, PDGFA, PDGFRA, PDIA6, PDP2, PDZD4, PEG10, PELI2, PER1, PEX5, PGAP1, PGBD5, PGGT1B, PGM2L1, PGM5, PGR, PHAF1, PHC1, PHETA2, PHF13, PHF2, PHF21A, PHF23, PHF8, PHLDB2, PHLPP2, PHOX2B, PI4K2B, PIGR, PIGT, PIK3C2B, PIK3R1, PIK3R3, PIM1, PIP4K2C, PIWIL2, PKHD1, PLAT, PLCB4, PLCG1, PLCXD3, PLD3, PLEC, PLEKHA1, PLEKHG1, PLEKHH2, PLOD1, PLPP3, PLPPR4, PLPPR5, PLSCR4, PLXDC1, PLXNA2, PLXNA4, PMEPA1, PNMA8A, PNPLA4, PODN, PODXL, POLR2A, POU3F2, PPARGC1A, PPIA, PPIG, PPM1E, PPM1H, PPM1K, PPP1CB, PPP1R12B, PPP1R16B, PPP1R2, PPP1R3C, PPP1R9B, PPP2CB, PPP2R1B, PPP2R2C, PPP2R5E, PPP3CA, PPP4R3A, PPP5C, PPP6R1, PRDM16, PRDM2, PRDM5, PRKAA1, PRKACA, PRKAR2A, PRKCB, PRKCE, PRKCG, PRKD1, PRKN, PRM1, PRMT5, PROK1, PROK2, PRPF40A, PRR14, PRRC2B, PRUNE2, PSD2, PSD3, PSIP1, PSKH1, PSMD11, PSPH, PTBP2, PTBP3, PTCHD1, PTEN, PTGFRN, PTGIS, PTPN18, PTPN21, PTPN9, PTPRB, PTPRG, PTPRJ, PTPRT, PTPRZ1, PUM2, PURB, PYM1, R3HDM1, R3HDM2, RAB10, RAB11FIP2, RAB11FIP4, RAB11FIP5, RAB15, RAB1A, RAB1B, RAB33B, RAB34, RAB35, RAB38, RAB39B, RAB40B, RAB4B, RAC1, RAD17, RAD23A, RAD23B, RAD51, RAG1, RAI1, RANBP10, RANBP2, RANBP9, RAP1A, RAP1B, RAP2B, RAP2C, RAPGEF3, RAPH1, RARA, RARG, RASAL2, RASGEF1A, RAVER1, RBBP6, RBFOX1, RBFOX2, RBM14, RBM15B, RBM23, RBM33, RBM4, RC3H1, RCHY1, RCOR1, REEP3, RELL1, REN, REP15, REPIN1, REPS2, REV1, RFFL, RFWD3, RFX4, RFX5, RFX7, RGMA, RGS13, RGS22, RGS7BP, RHOA, RIC8B, RIMBP2, RIMKLA, RIMS1, RIMS3, RIMS4, RIOK3, RIOX2, RIPK2, RIT1, RMND5A, RND2, RNF115, RNF125, RNF138, RNF139, RNF141, RNF144A, RNF149, RNF169, RNF2, RNF38, RNFT2, RNMT, RORC, RPRD1A, RPS27L, RPS6KA3, RRP12, RSAD2, RSU1, RTF1, RTKN2, RTL10, RTL8C, RTN3, RTP4, RUFY3, RUNDC3A, RUNX1T1, RUNX2, RYBP, S100A8, S100PBP, S1PR1, S1PR3, SACK1A, SAFB2, SAMD4B, SAMTOR, SATB1, SBDS, SBK1, SBSN, SC5D, SCAF11, SCAF8, SCAMP1, SCARA3, SCD, SCHIP1, SCLT1, SCML4, SCN3A, SCN4A, SCRIB, SCUBE3, SDHAF2, SEC22C, SEC23A, SEC61A2, SEC61B, SELENOH, SELENON, SEMA3E, SEMA4C, SEMA4F, SEMA6A, SENP2, SENP6, SERF2, SERPINB9, SESN1, SETD7, SF3B5, SFR1, SFTPC, SGCD, SGCZ, SGIP1, SGK3, SH2B3, SH2D4A, SH3GLB1, SH3PXD2A, SH3TC2, SHANK2, SHE, SHOX2, SIN3B, SIPA1L1, SKAP2, SKI, SKP1, SLAMF1, SLC12A6, SLC13A1, SLC16A4, SLC16A7, SLC17A5, SLC25A1, SLC25A25, SLC25A33, SLC25A34, SLC25A44, SLC27A5, SLC29A3, SLC2A13, SLC30A8, SLC31A2, SLC33A1, SLC35F4, SLC36A1, SLC38A1, SLC44A1, SLC46A1, SLC4A11, SLC4A4, SLC5A12, SLC5A6, SLC6A17, SLC71A2, SLC7A2, SLC8A1, SLC8A2, SLC9A6, SLCO2B1, SLF2, SLIT2, SLIT3, SLTM, SMAD2, SMAD3, SMAD4, SMAD6, SMC6, SMG5, SMIM21, SMPD3, SMU1, SMYD4, SNAP23, SNAP25, SNRK, SNX1, SNX16, SNX27, SNX30, SNX9, SOCS1, SOCS5, SOCS6, SORCS1, SORCS3, SORT1, SOS1, SOX11, SOX21, SP4, SPA17, SPACA9, SPART, SPAST, SPATS2, SPICE1, SPMIP4, SPOCK1, SPOPL, SPRY1, SPRY3, SPRYD3, SPRYD4, SPSB4, SPTB, SPTBN1, SPTSSA, SPTY2D1, SQSTM1, SRCIN1, SRD5A3, SRF, SRRM2, SRSF1, SRSF3, SRSF6, SRSF7, SRXN1, SS18, SSH2, SSR1, SSR3, SSTR1, SSX2IP, ST3GAL2, ST8SIA2, ST8SIA4, STAG2, STAR, STARD7, STIM1, STK16, STK38L, STK4, STK40, STOX2, STX12, STX17, STX1A, STX1B, STX5, STXBP4, STXBP5L, SUDS3, SULT1A2, SUN1, SUPT7L, SURF4, SUSD6, SVIP, SWAP70, SYNGR1, SYNPO2L, SYS1, SYT11, SYT13, SYT9, SYTL2, TAL1, TANC2, TAPT1, TARDBP, TASP1, TBC1D12, TBC1D20, TBC1D22A, TBC1D25, TBC1D8B, TBC1D9B, TBCC, TBKBP1, TBL1XR1, TBPL1, TCAF1, TCEA1, TCEAL3, TCEANC2, TCERG1, TCF12, TCF4, TCF7, TDRD6, TENT4A, TENT4B, TET2, TET3, TEX261, TEX264, TFAM, TFAP2A, TFAP4, TGFA, TGFBI, TGFBR2, THAP11, THAP3, THAP6, THBS2, THEMIS2, THOC2, THRAP3, THRB, THSD7B, THUMPD1, THUMPD3, TIAM1, TIFA, TIGD3, TIGD6, TIMM10B, TIMP2, TIPRL, TLCD3B, TLK2, TLN2, TLX3, TMA7, TMBIM1, TMCC1, TMCC2, TMCO6, TMED7, TMEM106A, TMEM106B, TMEM127, TMEM132E, TMEM14B, TMEM14C, TMEM170B, TMEM178A, TMEM181, TMEM198, TMEM245, TMEM248, TMEM259, TMEM260, TMEM268, TMEM52, TMEM87A, TMEM94, TMEM97, TMF1, TMSB4X, TMTC1, TMX3, TNFSF12, TNK1, TNKS2, TNPO1, TNR, TNRC6B, TOB1, TOE1, TOMM70, TOPBP1, TOX3, TPD52, TPD52L1, TPPP, TPRG1, TRAFD1, TRAM2, TRAPPC1, TRAPPC8, TRARG1, TRIM2, TRIM25, TRIM33, TRMT1L, TRMT2A, TRMT9B, TRNP1, TRPS1, TSPAN9, TSPYL2, TSPYL4, TTC23, TTC4, TTC7A, TTN, TTPAL, TUB, TUBD1, TVP23B, TWF2, U2SURP, UACA, UBAC2, UBE2B, UBE2G1, UBE2J1, UBE2K, UBE2L3, UBE2Q2, UBE2W, UBE2Z, UBE3A, UBFD1, UBQLN4, UBQLNL, UBR1, UBR3, UBR5, UBTF, UBXN10, UFM1, UHRF1, UNC45B, UNC5D, UNC79, UPP2, UQCC1, UQCRB, USB1, USF3, USH2A, USP25, USP28, USP34, USP42, USP46, USP47, USP7, USP9X, USP9Y, UTP14C, UVRAG, VAMP5, VANGL2, VASH1, VASH2, VAV2, VAV3, VCL, VCPKMT, VDAC3, VDR, VGLL3, VGLL4, VIM, VMAC, VPS13B, VPS37D, VPS39, VSX2, VTA1, VTI1A, VWA3B, WASF1, WASF3, WASHC4, WASL, WDR26, WDR72, WDR76, WDR77, WDR83OS, WDTC1, WIPF2, WIPF3, WIZ, WLS, WNK3, WNT5A, WWC2, XAF1, XIAP, XPNPEP1, XPNPEP3, XPO4, XPO6, XPR1, XYLT1, YJU2, YKT6, YOD1, YPEL1, YPEL2, YTHDC1, YTHDF1, YTHDF3, YWHAZ, ZBTB1, ZBTB17, ZBTB24, ZBTB39, ZBTB4, ZBTB47, ZBTB9, ZC3H11A, ZC3H18, ZC3H4, ZC3H6, ZC3H7B, ZCCHC3, ZCCHC4, ZDHHC3, ZDHHC5, ZFAND1, ZFAND5, ZFC3H1, ZFHX3, ZFHX4, ZFX, ZFYVE19, ZFYVE27, ZIC1, ZIC4, ZIC5, ZMAT2, ZMIZ2, ZMYM2, ZMYM3, ZMYM4, ZMYND11, ZNF134, ZNF143, ZNF148, ZNF212, ZNF25, ZNF254, ZNF280C, ZNF304, ZNF318, ZNF322, ZNF354A, ZNF385A, ZNF428, ZNF473, ZNF501, ZNF507, ZNF512, ZNF518A, ZNF526, ZNF609, ZNF614, ZNF618, ZNF629, ZNF687, ZNF704, ZNF706, ZNF711, ZNF74, ZNF740, ZNF75D, ZNFX1, ZNG1A, ZNRF2, ZRANB1, ZSWIM7, ZYG11B

Column: 41598_2017_3707_MOESM7_ESM.xls-dla-miR-156e-5P-Target_gene
Caption: such as “synapse organization,” “neuron migration” and “axon guidance” (Fig. 5F and Supplementary Table **S6**)  Table S6
Genes (281): ABCA9, ABCG4, ABHD13, ABLIM1, ADCY2, ADNP2, ADRB1, AKAP11, ANKS1B, AR, ARK2C, ARL6IP1, ARMCX3, ARNT, ASH1L, ASPRV1, ATG4A, ATP2B1, ATP6V0A2, BAZ2A, BBS12, BCL2L2, BEX3, BEX5, BLOC1S5, BMPR2, BOD1L1, BRK1, C12orf60, C19orf47, C6orf89, CA13, CACNA1C, CADPS, CALM1, CAMKK2, CAPRIN1, CAPZB, CBL, CCDC117, CCDC174, CCDC186, CCNC, CDIN1, CELF2, CELF3, CELF6, CENPQ, CEP68, CHIC1, CHL1, CHM, CLDN18, CNNM2, CNOT6L, CNTN4, CNTN5, CORO1C, CPEB2, CREBL2, CREBZF, CTNND2, CTTNBP2NL, CXCL12, DCAF12, DEF8, DEK, DENND4B, DIP2B, DLGAP4, DLX1, DMD, DPY19L4, DSEL, EDEM3, ELAVL1, ELOVL6, ENTPD3, EPB41L1, EPB41L4B, EPHB1, ERBB4, ERMP1, ETHE1, EXOC5, F11R, FBXL2, FBXO21, FBXO33, FBXO9, FGF5, FHOD3, FNDC3A, FNDC3B, FOXJ2, FOXP1, FSTL4, GABARAPL1, GOLT1B, GRSF1, HDAC2, HIF1AN, HTR2A, HTR4, HTR7, ICA1L, IKBIP, INSM2, IQSEC2, IRF2BP2, JADE2, JAM2, KCMF1, KCNA1, KCNMA1, KDM6A, KIF11, KITLG, KLF12, KLRG1, KXD1, LECT2, LIN28B, LIN7C, LNPK, LONRF2, LRATD1, LRFN1, LYPLA2, LZTR1, MED1, MED14, MED22, MEGF10, METTL16, MFAP3, MFF, MIB1, MIGA1, MINPP1, MLLT1, MMP16, MORC3, MRO, MSRB3, MTCH2, MTPN, MUC7, NALF1, NCAM1, NCOR2, NLGN3, NOVA1, NUDT4, NUFIP2, OPCML, OPHN1, OSGIN2, OTUD4, PAFAH2, PALM2AKAP2, PCNA, PDCD6IP, PDGFA, PDIA6, PELI2, PEX5, PGAP1, PGBD5, PGM2L1, PGM5, PGR, PIGR, PIK3C2B, PIP4K2C, PKHD1, PLAT, PLD3, PLPPR4, PODXL, PPM1E, PPP1R12B, PPP1R9B, PPP3CA, PRDM16, PRKCB, PRKD1, PRKN, PRRC2B, PTEN, PTPN9, R3HDM2, RAB10, RAB11FIP2, RAB1B, RAB39B, RAC1, RAD17, RANBP2, RAP1A, RBM23, RC3H1, REPS2, RFX4, RFX5, RGS7BP, RIMS1, RIMS3, RNF115, RNF138, RNF2, RTL10, RUNX1T1, SCAF11, SEC61B, SERF2, SETD7, SLC4A4, SLC5A6, SLC9A6, SMAD2, SOCS5, SORCS3, SOS1, SPAST, SPOCK1, SPRY3, SPTBN1, SQSTM1, SRRM2, SSR1, SSR3, ST8SIA4, STX17, TANC2, TBC1D20, TCF12, TEX261, TGFBI, TIMM10B, TMCC2, TMEM127, TMEM132E, TMEM198, TMF1, TNR, TPPP, TRAM2, TRIM2, TSPYL4, UBE2G1, UBE2L3, UBE2Z, UBQLN4, USH2A, UTP14C, VASH2, VAV3, WASL, WNT5A, XIAP, XPO4, XPO6, XYLT1, YOD1, YPEL1, YPEL2, YTHDF3, ZBTB1, ZC3H4, ZC3H7B, ZDHHC3, ZIC1, ZIC4, ZMAT2, ZMYM3, ZNF148, ZNF25, ZNF354A, ZNF614, ZNF75D
